Source: Rummagene, which extracts columns of genes from supplementary tables. Genes are given as human symbols even where the study used another organism, and not in the table's order.

Genes (8): CD163, IL13, IL4, IL6, FCGR2A, IL10, CSF1, NOS2
Column: mmc1.docx-0-Gene_name

Paper: PMC12177172
